Paper: PMC3334578
Gene lists read by software from the paper's tables and supplementary files (Rummagene). Names were converted to human gene symbols, whatever the organism studied; row order is not kept.

Column: gb-2012-13-1-238.nxml--Putative_target_gene
Caption: non-coding elements within GWAS intervals that harbor variants associated with several common diseases (Table **1**)  Summary of functional studies identifying cis-regulatory elements in GWAS intervalsSORT1CDKN2A and CDKN2BTCF7L2SMAD7EIF3HMYC
Genes (5): EIF3H, MYC, SMAD7, SORT1, TCF7L2
